Paper: PMC12561328
Gene lists read by software from the paper's tables and supplementary files (Rummagene). Names were converted to human gene symbols, whatever the organism studied; row order is not kept.

Column: biology-14-01461.nxml-Table_1-Gene_Name
Genes (5): GAPDH, GFAP, MMP2, MMP9, S100B
